Gene lists read by software from the paper's tables and supplementary files (Rummagene). Names were converted to human gene symbols, whatever the organism studied; row order is not kept.

Genes (2371): CRLF3, THEMIS2, MST1, CASP3, GNB4, PLAT, RIGI, ADM, VWF, SLC10A2, ZNF512, MAOA, PPT1, CTSV, PER2, ATP6V1C2, NCOR2, SYNM, STAP1, MECOM, RDM1, RBPMS2, RAB37, MAL, TFAP2A, A1CF, DOK3, IFNGR2, SAMSN1, TMEM92, ZC3HAV1L, FABP6, VMP1, HIGD1B, AIM2, SLC45A1, PPP1R3C, HILPDA, PLAGL1, TMEM255A, SLC17A1, GOT1, CIB4, NR3C2, MT1M, BSPRY, RARS1, SLC13A2, ANGPTL2, PCK1, NPHS1, MRGPRF, DNAH11, RAD54B, ARPC1B, CD69, LYZ, RERGL, VSIR, HES4, PRR15L, NOX4, ALPL, CRYM, PPM1E, PSORS1C1, SFXN2, SLC25A43, CHN2, SLC22A7, FCAMR, PLAUR, WLS, SLC9A9, HLF, GPR65, SMIM24, ANXA5, TSPAN8, CRYL1, GLYCTK, FUT3, PLCD4, VASH1, CD8A, MCHR1, IL6, ELMO1, IL13RA2, PTPRN, CASP1, RASSF2, GDPD3, DCTN4, NUP85, ECSCR, HAVCR1, AASS, NTRK2, MT1F, DDX11, UQCRFS1, RPL36, FLNA, ANKRD36B, GABARAPL1, HMGCL, EGR2, NNMT, SASH3, CTSE, APOL3, SYNGR3, CCDC102B, MMRN1, PLG, DNAJC28, EPN3, PTGS1, PRIMA1, TTC39C, BARD1, PDK1, ATP1A1, KCNJ10, IDNK, PDZK1, CBLN3, HAUS7, ARHGAP26, PDK4, BTLA, SLC6A13, IGSF6, GSTM3, ADCY7, PALM, CAPN3, SLC22A8, IFI16, CSTA, KCND2, ANLN, CD300A, CD36, TIPARP, MT2A, EDNRA, HOXA5, PLEK, ALDOA, SIGLEC1, FMNL1, CD96, NTNG1, JAKMIP1, ENO1, IFNGR1, SIT1, PMAIP1, CYP3A7-CYP3A51P, ANXA9, PLPPR5, DOC2A, CORO2B, SLC1A4, CXCL16, RESF1, CENPF, ACO1, RASD2, ZNF680, GM2A, HMX2, POLR3GL, TRAF3IP2, WIPF1, MT1H, EXOC3, IGF2BP3, SMC4, GPC4, FTCD, P4HB, CENPH, PPP1R18, EPCAM, TAF5, FGG, RNFT1, BUB1B, FGF1, CDHR2, CNOT8, SLC3A2, IL2RB, PLA2G7, RAB31, BBOX1, CCL21, HOXA7, TBC1D10C, FOXJ3, C1orf162, CSDC2, TTC13, GC, RRM2, ALDH8A1, CYP2B6, P2RY12, PSRC1, PRELID3A, CYP39A1, CYP4F2, SERPINB9, TMPRSS4, ARMH4, CDH16, UCP2, CR2, TNFSF8, CD74, TYMS, AGBL3, AGTR1, C1orf167, LGALS1, RNF123, MDFIC, OAS1, SFR1, KDM2B, GNA13, UNC5B, RHOH, OIP5, AKR1B1, DLGAP5, KLRD1, GAS2, FHIT, FAM151A, LEFTY1, FCRL3, CMPK2, PFKP, ANGPTL4, CLDN19, RASSF5, PLAC8, CCR7, ICOS, PLVAP, WNK4, MISP, LPA, CEP55, MTCL1, TMEM87B, MYC, UMOD, MTHFD2, CD3D, HMCN1, KCNK10, TCF19, RDH12, C5AR1, IRF8, JUNB, SPIRE1, CSF2RA, GPCPD1, FBN1, MSR1, SQOR, ALDH4A1, PI3, ACOT12, CA4, VLDLR, PLOD2, SIGIRR, LDHA, SLA, HAO1, SLC19A2, DNMT1, FIGNL1, ARHGEF26, TRIM71, ZNF558, PCDHB14, PKLR, GPR82, IKBIP, SEMA4B, CAPG, FANCI, FOLR3, TMEM131L, ADH1A, COMMD8, CDH3, CYRIA, ASPHD1, HAMP, COL5A3, PRAP1, APAF1, EFNA3, CPE, NOD1, MPP7, CAV2, FANCL, HSD17B14, BDNF, PDGFRA, CATSPER3, CCDC181, SLC4A4, PDGFD, CCNA2, NRG3, PRR11, RIT1, FXYD5, IRF7, GGH, C1orf216, ERVMER34-1, PPP1R3B, CST3, LYST, PCDHB12, GP2, CXCL13, PLAAT1, KLK7, SIPA1L2, SLFN13, RAPGEF4, SLFN5, TM7SF2, TMEM71, GBGT1, LGALS3, SLC7A13, FOLR1, EVPL, BLM, F5, TIGIT, BIRC3, ARHGEF6, CPNE2, PUS7, WNK3, PLPPR1, LILRB1, MZB1, BID, FERRY3, EYA2, PAQR5, SCGN, TNFAIP3, CA9, BSN, CHDH, ZNF684, TLCD3A, GAL3ST1, SLC51B, HRH1, LOX, JAML, ASF1B, SCGB1D2, GPT2, GPR4, TNFSF4, ISG20, TAPBP, INPP5D, PSG11, CLSTN2, IL1RAP, ABCA1, SLC38A1, FILIP1, INSYN1, LAD1, SLC6A19, FAM216A, FOXI1, ACAT1, SLC15A3, GALM, MEF2C, KIF23, OAT, SMIM43, SAMD5, HCAR3, C1orf116, ITGAL, ZAP70, RBM28, CCNB1, CNDP1, NCK1, TLR3, TULP2, PC, SORD, PRR15, MGAT1, TDRD9, NCF2, HK1, TBATA, CD47, TRPV2, EHBP1L1, ALPK2, SETD7, PHYH, ACSS3, PSAT1, GPR18, ACOT13, CDC20, SLC9A2, DOCK11, FLI1, GXYLT2, ATP5MC1, AREG, ABCA6, ZNRF3, KIF14, CAMLG, CD2, LAT, ELF5, TRAF3IP3, GZMB, CST7, CASP4, PLLP, S100A14, ANKHD1, CLIP2, FAS, COL8A1, KISS1R, MX1, KIF18A, TBXAS1, HELLS, IFI6, ABHD17C, RACGAP1, DPT, HAO2, THSD7A, CD37, TAPBPL, SLC2A3, KNG1, ARHGAP24, COL9A3, LIF, ABI3BP, SLC22A2, SOST, LOXL3, KLF10, GIMAP4, NFE2L3, LY96, TNMD, GINS3, GPR34, RFC2, SLC2A4, ANXA2R, BDH2, PDHA1, RAB17, HSF4, PALM3, CCL28, RTP4, CEBPB, SLC52A3, SLC25A48, EMP3, ASB9, PBX1, MPZL2, CLTRN, BEX5, DGKD, PLCB4, RENBP, LGALS9, CD163, LCP2, PANK1, CNGA1, AFAP1L1, STC2, CDH9, SCG2, HAUS2, SLC1A3, IKZF1, RIDA, PLAAT4, NAF1, LPCAT1, ZNF611, SLC34A1, MXI1, MCM2, MMUT, AGR3, NAMPT, IDO1, RAB4B, C1orf54, ZNF320, MKI67, HSPA6, OASL, STRADB, NETO2, SEC61G, MRO, CDC7, ARHGAP25, PARP9, NT5C3A, CRIP1, SYTL3, NAA25, PGGHG, IGFBPL1, PFKFB4, TNNC1, SPAG4, CD80, NPNT, GJB1, TLR2, CPN2, ATP2B4, MT3, CD70, ARL4C, CLDN2, NMI, IRX3, KIF21B, ADAMTSL4, FMO4, HLA-F, CDKN1A, ECI2, TRPM3, TMEM44, CFAP96, PEG3, FMNL3, AP1M2, TASL, FGD6, CYS1, ECHDC3, SLC41A2, FHL1, SLC25A20, CLEC1B, GPR176, CDC50B, BCKDHB, ZNF395, ERICH4, CHST15, SH2D2A, ITGAM, WIF1, APOB, CLEC2D, ESRRB, CPAMD8, RIPK2, MATR3, BMP7, PNMA2, MCTP2, S100A11, FABP3, ADGRL4, CD84, ST6GALNAC3, PCDHB15, NEDD4L, KIAA1586, DENND1C, CD38, JUN, GNRH1, CCR5, PPDPFL, RGS18, MAP1B, GRHL2, AP1S3, CLDN14, CCDC127, SCN2A, CXCL12, TTK, S100A9, CYP8B1, SERTAD2, IL12RB1, PBK, CLCNKB, RAC2, ZC3H12D, BTN3A1, COBL, HSPG2, FN1, AHNAK2, SLC13A3, TXK, SMTNL2, ALLC, PATL2, SCG5, PCED1B, NCF4, EVI2B, ITIH5, ACSBG2, KCNJ15, SYT4, FAM169A, RNF183, C1R, BRIP1, APEH, C1orf210, ADAM17, TYMP, SSPN, SPSB1, TMEM95, KCNK5, KCTD11, BICD1, PNP, HLA-DMB, NXPH2, BCL11A, LURAP1L, HHLA2, S100A8, PFKFB3, SLFN11, NELL2, CXCR6, ALDH2, LGSN, LDLRAD3, SLC6A1, STAC, DDX41, GAS2L3, HENMT1, PLA1A, EPB41L4B, OLFM4, MYBL1, APCDD1, MAL2, LEPROTL1, PLPP2, PTGFRN, QPCT, ABAT, BDKRB2, DPYSL2, CEMIP2, NCKAP1L, STC1, CLGN, TMED9, MAFB, CCND1, EPSTI1, LDHB, DPYS, LRP4, SIM2, GFI1, ZNF267, KLHL6, KLHDC9, SLC6A3, EHF, LINGO1, S100PBP, MCAM, TLR1, KLHL13, ACAA1, PRODH2, RPL22L1, LYN, NKG7, SPARC, C10orf143, CASR, SLIT2, FMN2, DOCK2, SMAP2, SALL3, PABPC4L, GULP1, FREM1, PTPRE, NAPSA, PIK3AP1, ESM1, COL4A2, ETNK2, SLC27A3, KLF6, STK39, HECW1, CTH, GAPT, MYLK4, SYBU, CHIT1, EFNA1, SLC4A11, ARHGEF10, C5orf46, ATAD2, FAM110C, AGXT2, RAP1GAP, DCLK1, RIMBP2, ECRG4, TSPAN13, HLA-DQA1, SLC7A9, ENPP6, TUBA1A, GBP3, CEBPD, SIPA1, SLC25A33, HEPACAM2, NCAPG, OSBPL6, ZNF831, SMIM5, RIMKLA, SLCO2B1, C1S, PIGR, NOTCH3, NAGS, PGBD5, ACTRT3, FABP5, FKBP11, PAG1, WDR72, SLC26A7, USP37, AGBL2, SIM1, GPHN, UGT3A1, PPARGC1A, LCP1, TESPA1, RBM11, CUBN, PGK1, KLHL14, MGAM, CALB1, FGF9, ZBED8, CNPY3, GCM1, EGF, RASL11B, RBP4, DIRAS2, AGMAT, CDH5, TMEM45B, DPEP2, EDIL3, CFAP300, GPR143, ANGPTL1, CXCL11, RASSF6, EYA1, SLC22A6, P2RY8, KBTBD8, DHRS9, NDNF, SLC7A7, DDX25, PHGDH, CIRSR, LRRC66, SOWAHA, LYPD6B, SAMD9L, ERO1A, CD27, PTGDS, PSMB9, TLR6, NRP2, SEMA5A, NUCB2, IL20RB, GIMAP6, LPAR5, RAD54L, HLA-DQB2, GBP5, ALB, ZCCHC18, ENOX1, LDHD, HEY2, ETS1, PACRG, NPTX2, NXPE3, PPP1R13L, CDKN1C, TRPC1, VCAN, LXN, DIPK2B, ACADM, BTN3A2, TUBA1B, ANKRD13A, PCSK1N, RBP2, ARHGAP4, SLC16A6, PYHIN1, CAVIN1, PYCARD, MCOLN3, SLC2A2, MOCOS, DHRS11, ALDOC, MSRA, ASAP3, CEP120, MUC13, SLC14A1, LGALS3BP, RPA1, PALS1, CRTAM, MBOAT2, COL1A2, RASD1, CYTIP, RBM4, ALAD, TAGLN3, C1QL1, RPA4, LILRA1, MAP3K20, SERPINE1, ABLIM3, ERAP1, BIK, DPEP1, DUSP9, FA2H, GLIPR1, ST3GAL5, EPHX2, CXCL3, CD53, COXFA4, LRRK2, EOGT, CCL5, SLC15A2, RPL3, BTD, KIF11, PDLIM1, TPK1, TKFC, COL6A3, TMC6, CDH4, IRX2, HK2, HLA-DMA, OLFML2B, TEX11, SLC44A4, RAB42, EVL, PPP1R1A, PSTPIP1, HBQ1, MOGAT1, RB1, LRRC19, FRMD6, RIBC2, NLRC3, RASSF10, GJA1, SOX11, PRSS16, ABHD14B, RPL39L, DTL, MAN2B1, FREM2, PCDHGA8, NLRC5, SUGCT, PLEKHA2, GIMAP1, TOX2, TRIM22, ZNF385B, FGFBP2, CLEC7A, CD93, SPAG17, PCDHB6, DAPP1, RFLNB, CELF2, IL32, FCGR2A, EFHD1, UCN, CDK18, GPM6B, SNRNP200, MRPS25, AADAT, HOXD8, IGFBP5, DNASE2B, DCK, NEFL, ARHGDIB, NRCAM, GIT2, TRIM63, COL5A2, ABCG1, HLA-C, OAS3, FPR1, HINT2, CASS4, PAPPA, HLA-DQB1, PPFIA4, ITPRIP, SLC26A4, MTTP, AIFM1, IL27RA, SIGLEC10, HTRA4, RUBCNL, SLC6A20, MPC1, DMRT2, RECQL, SERPING1, FGR, PAPPA2, IL4R, CHSY3, VTCN1, PECAM1, ELOVL2, NIBAN1, SH2B3, RAB7B, SMLR1, HYAL1, RPS3, OGDHL, CORO1C, FLRT3, SLC27A2, VNN2, GPR84, SPINK13, CXCL8, UBASH3A, BCL2A1, NPY1R, XPNPEP2, FOXC1, GIMAP7, AFM, CRYAA, CHAC2, PIMREG, MMRN2, VDR, SP100, MTCH2, TAF1D, PTPRK, IFI44, ST8SIA1, CCR2, PRRG2, TLCD1, SAP30, CD200, OLFML2A, ALOX15B, CYP2J2, SETMAR, CCDC112, GK, HOXA4, MLKL, ZMYND12, NOG, HNRNPU, SUSD4, HSD11B2, PTPN22, COL1A1, COCH, RUNX3, SLC26A9, SLC16A10, LRRC2, ADRA2A, ENTPD1, CD40, SAT2, DOCK10, SRGAP2, GPNMB, LAMA4, IL10, BTK, ID3, KDF1, CEL, TFPI, HLA-DRA, PCDH9, TMEM154, IRF2, KCNN3, PDHB, QRFPR, HCLS1, MPZL1, RNF166, HDHD3, MAP3K7CL, SLC12A1, VSIG4, HLA-DRB4, CSGALNACT2, RASSF3, ELK3, DIO1, FIRRM, PRKAR2B, SOX17, CHP2, GATA3, CHGB, PRKCH, TNFAIP6, SULT1C2, PVALB, LAX1, STMN3, ENO2, PCDHB16, CALML3, SLC2A12, PINLYP, MFHAS1, C2CD4A, G6PC1, PLIN2, SLC22A13, HACL1, PPIP5K2, COL21A1, SLAMF6, NPHS2, SERPINE2, LAG3, IFI27, RNF125, LIPG, IL4I1, WDR54, GRAMD1C, SEMA6A, CD99, TMED6, MAMDC2, UBE2C, B2M, TMC4, CLEC14A, APOC1, APOO, LST1, PSTPIP2, CLIC2, SEL1L3, HAPLN1, SIRPB2, CAMK1D, CGN, SACS, SLC33A2, MRLN, TNFRSF11A, RAP2B, LCK, ADA, AKR1A1, ABCC3, AQP9, NUF2, DNAJC12, MELK, MARVELD2, SHC1, ATP8B3, IP6K3, HAGH, GGTA1, SLC4A9, LAPTM5, WFDC1, GCHFR, PDP2, SIX4, APOBEC3C, PNPLA3, JAZF1, MEDAG, ADA2, SNAP25, SCN4B, CD44, ISG15, ITGA4, TREM1, C3orf70, GBP1, DNER, SDC1, EMILIN2, HCST, RGN, COLGALT1, FAR2, CFD, NRARP, PM20D1, ADH1B, CCDC154, TRIB3, ICAM1, EIF4EBP1, PRDM16, NUPR1, TMEM207, SLAMF7, NAP1L3, SLC16A14, CCL18, LRRC39, MT1HL1, IL17RB, UNC5D, CPOX, CFAP126, AMDHD1, MARVELD3, ALOX5AP, AEN, SRGN, FXYD4, TLR4, TMEM213, LAMP3, PTHLH, ZNF532, IGFBP1, TTC39B, TFPI2, LLGL2, PTPRO, SARAF, CCL4, ABCA12, SCD, AMN, ABCA8, PSMB8, ACSL5, CSPG4, POLE2, BIRC7, PLEKHO1, PTH1R, DNASE1L3, LUM, KCNMB2, HCK, ADAMDEC1, RRN3, SORCS1, TNFRSF10B, RPS6KA6, RNF149, ICAM2, ETNPPL, NCAPG2, FANCG, CLIC1, PHYHD1, BDH1, MYDGF, SERPINB7, USP2, DTX3L, CYP24A1, PLXDC1, CCBE1, RAPGEF6, ERMP1, ACE2, HS6ST2, SCARB1, ANK3, LRRC41, SHMT2, DOCK4, CXCL10, CXorf38, INSIG2, TAC1, KCNK6, RCN1, CP, BEX1, IGSF11, DIRAS3, COL23A1, RGS1, DCN, SEMA3F, CYTL1, ANO1, FERMT3, CACNA2D2, GCH1, SLC39A4, BEX2, ITGB2, OVOL2, FLT1, ECHS1, CLEC2B, MICB, CFAP44, ARRDC2, LDLRAD4, FDX1, APOM, PTPRD, LINGO2, LIMS1, APOBR, BASP1, TUBB2B, PALD1, AP1S2, TAP1, CREB5, EHD2, PCSK5, DDC, CDKN3, GSTZ1, DNMT3L, HLA-E, LY6E, MTCP1, ANXA3, CPA4, TINAG, PMCH, MIOX, DUSP26, TCIM, SDS, DEGS1, HPCAL1, CXCL5, COL11A1, PLEKHA6, PLEKHA5, CCNE2, TUBB6, FSCN1, DUSP10, KCNJ16, LY86, SLC23A1, CD33, GGT6, SLC47A2, SORCS3, FCGR3B, FRK, PLEKHG1, FNDC3B, TIMD4, OGN, SUCNR1, FCMR, STK10, ZGPAT, MYADM, ERGIC1, MT1X, CLDN10, ITGA1, FAM171A1, LILRB3, SLC13A1, TREH, CENPW, ACSF2, NFASC, INSC, VKORC1, ELF4, CHRDL1, CALHM6, CCL20, H4C8, SH3BGR, AMPH, MPPED2, SFRP4, FMO1, ARHGAP22, GABRA2, MACROD1, PANX1, PROM2, CARD6, MYH8, MT1G, DCXR, RHCG, CD86, MCM7, LPGAT1, DPYSL3, TCIRG1, CENPU, COXFA4L2, MTFP1, MME, TJP3, CHCHD4, TAGAP, ACSM2B, CARD16, GPAT2, RP2, SIGLEC7, MT1E, AHRR, SLC22A12, C1QA, STRIP2, BAZ1A, NUDT17, C16orf89, ADAM12, FAP, PCP4, MAN1C1, CYP4F11, HIGD1A, ST6GALNAC2, DNASE2, FBP1, CNTN1, FZD1, MAP3K9, TMEM174, BST2, ACAD8, HSPA2, MGRN1, PHKA2, AQP6, VEPH1, CHST11, NLGN1, PDGFRB, SCNN1B, CDKN2B, PF4V1, COL4A3, OTOGL, GIPC2, PARM1, PSMB10, CHP1, TRAT1, THEMIS, CAVIN3, POFUT4, PRKCB, RGS10, GAS1, RPS21, WWC3, GNLY, HAUS6, SELL, RNF186, DAO, ALDH1B1, PCDH17, TMEM100, LY9, TMCC1, PROCR, LGALS12, APBB1IP, PTPRC, RSAD2, SLAMF8, GPC3, PODXL, PROC, ASPM, ENPP3, KCNJ2, NMU, MCUB, FIBIN, PXDN, SCNN1G, ITGA5, MT-ND6, TM4SF18, ADH1C, FMO5, APOL1, NPY5R, UGT2B28, FOXM1, AKAP19, C16orf54, REG1B, PIK3R6, GABRB2, ADGRF1, NAP1L2, ANXA2, KCNH6, HMGCS2, ACP3, PELI1, ALOX5, ALDOB, BTG1, CLEC4A, RPS19, IL7R, COL5A1, AQP1, IBSP, GSAP, CA10, SIDT1, STK17B, ERAP2, C1QTNF7, BTN2A2, CD163L1, TUBAL3, SCN7A, TTC36, NPM1, SPARCL1, HYKK, SLC51A, BCAT1, RARRES2, CSF3R, LPXN, EMX2, CFP, HOXA6, LRRK1, CCND3, ATG16L2, LIX1L, PRSS8, PLP2, HSPB8, VENTX, TCEAL2, CYP4F3, SLC43A3, SLC7A11, NDC80, ABCB1, DDX60, KCNE4, PLA2R1, ANGPT2, POU5F1B, LILRB2, CHODL, PRDX4, SLC16A5, S100A10, DSN1, LHPP, PKN1, SLC35G2, SGK2, RHBDF2, SHISA3, RPGRIP1L, SND1, SACK1B, CEBPA, OR51E1, PPP1R36, KLRC3, HOXB8, PROM1, RNF152, NR1I3, RAB38, QPRT, L1CAM, CTXN3, TMEM252, TNFSF14, KIF20A, CYFIP2, HS3ST2, CDC45, PLOD3, BHMT, RNASE6, CYP27B1, FAM81B, CTSW, SLC27A4, TMEM91, PRAME, SCNN1A, GPD1, PIK3CG, CLUL1, COL4A4, DARS1, KCNE1, CCND2, FBLN5, IRF6, ESRRG, IFI44L, PRF1, AQP2, PKHD1, PREX1, SCIN, RNF217, PRTG, BRCA1, KATNAL1, APCDD1L, PRELID2, TSPAN1, TMEM72, GABRB3, TMEM178A, TACC3, BNIP3, MAMDC4, SOAT1, JAG2, BHLHE41, UBE2L6, CHSY1, CHL1, COL4A1, PLCL1, SLC16A2, OGG1, MNDA, CADM4, C3AR1, S100A4, DOP1B, PARP12, ESAM, GK3, DENND5A, ENKUR, KRABD3, ADAMTS16, DEPP1, CMTM4, PDE10A, PCDHGC3, MMP1, ESRP1, LCN12, ADGRE2, FBXO17, CFAP276, KLK1, ACADSB, RGS2, HADH, GUCY1A1, TIMP1, HHEX, SEMA6D, TPX2, SAMHD1, ARL4A, KCNK3, IL33R, FAM3B, HPD, STPG3, PCDHB11, C1orf226, PMEPA1, SPATA18, DCAF12L1, SUCLG1, MET, SLC2A1, COL15A1, LONRF2, SLC17A4, GPR132, CYP2C19, VWA8, TMSB10, GHR, LHX1, RAB27A, TMPRSS2, ATP6V0D2, HLA-B, SLC23A3, CTSH, SHISA2, ANO4, GJC1, KCTD3, DEFB1, SAMD3, PDZRN3, TM6SF1, APOH, GRHPR, CTXND1, MS4A4A, PLK2, TRPA1, EGFR, GPR171, RPL10L, SEC14L4, P2RX7, CYSTM1, PLAAT2, CSK, PEPD, IFIT3, AOX1, LRIG3, TLR7, EOMES, SLC5A10, KCNN2, HEY1, PMP22, TRHDE, TYRP1, MEGF6, GLYAT, IL2RG, DDX60L, TSPAN4, IL7, HLA-G, ARG2, ABCC1, CES4A, ATP6V0A4, CADPS2, ANK2, HIBCH, VAT1L, CLEC5A, RND3, CCDC160, PSD4, C1QB, HGD, BMPR1B, EPDR1, FRAS1, PKIB, EDNRB, AGXT, PLXNC1, CD14, RCSD1, CEACAM1, NQO2, H2BC21, EBF2, SLC15A4, FDXR, ADORA3, SERPINH1, DUSP1, RASGEF1A, ZBTB2, CCDC51, BICDL1, STK33, IER5, EPB41L5, CKAP2L, SEMA3G, PYGL, IL10RA, FAM89B, GSTO2, SYNE4, NIM1K, RGCC, GLUL, DPP6, BEST4, CCL11, VEGFC, SMIM3, HPSE, CNTN3, RNF43, BMP2K, CCN5, KLRB1, VSIG1, AGR2, RORB, FPR3, ARHGAP9, LZTS3, BMP2, AIF1L, LAIR1, GPR183, CAST, MILR1, TYROBP, CDH13, NFATC2, DACH1, TFAP2B, HRG, ADAP2, MIF, PBX4, COL3A1, RNASE2, MYOT, SPTBN2, H2BC12, MUC15, LIPA, TMEM38A, ARRDC3, MR1, RNF150, DDB2, PALMD, FGA, KCNJ1, SUSD2, CDCA2, FCGR2B, S100A2, TPRG1, EZH2, LIN52, SPAG1, SH3BGRL3, TNFAIP8, SCN3A, GRAMD4, RALYL, OSMR, PRR7, MYO3A, FYB2, TTC9C, PBLD, CENPE, IYD, CLDN1, STX11, ANXA1, APOD, MAP3K8, CALU, SLC6A18, MYO1F, IGFBP3, NRK, CFAP20DC, TBC1D24, GRIN2A, ME2, GNA15, PCDHGA4, RRAD, NAT2, CLNK, TNFSF13B, PLA2G12B, MMP9, CYSLTR1, MSC, ANO5, C19orf33, ASS1, CPNE5, FCRLB, TCERG1, GLDC, DDN, NGF, SELENBP1, IRF1, COL4A6, HLA-A, TMEM132E, SEMA5B, WDR13, NBN, FUT6, WT1, BRCA2, EMCN, HVCN1, VIM, SLC16A9, DIAPH2, TMEM52B, DDIT4, TRIM55, OGFRL1, SP5, RNF145, CLU, AKR7A3, GATD3, XAF1, HLA-DPB1, TEX15, PPP2R2B, PNCK, IFNAR2, EDN1, REEP6, SLC5A2, SERPINA4, CGREF1, P2RX5, PVRIG, COL6A2, KLK6, SAMD9, BPHL, BTBD16, SMCO3, ZNF792, CSF1R, PTTG1, TFCP2L1, CCR6, CARD8, EMX1, ACKR3, CD1D, PARVG, GBA3, GZMK, HMOX1, DTX1, PRC1, ACSM3, SLC30A2, CD300LF, CNRIP1, BSND, SERPINA6, VEGFA, AHR, TYRO3, ADH6, ANKS4B, KMT2E, APOBEC3B, NMB, SLC12A6, GNGT1, CLDN16, GLTPD2, PARP8, SLC7A8, GLOD5, KCNE3, GDA, PLS1, RAD51AP1, OSCAR, JCAD, KIF2A, PRXL2C, NINJ2, CORO1A, NOD2, SLC5A12, INTS6L, KIF20B, NR3C1, PRLR, BTN3A3, FCER1G, UQCRC1, SLC25A25, NR1H4, GZMA, NLRP11, NINL, IL1B, CMC4, GUCY1B1, DLST, SNAI3, GEMIN5, EVA1C, ERP27, BCL6, TIPE2, TREM2, AQP11, SLFN12, TOP2A, SLC34A3, SRD5A3, GPSM2, SEPHS2, RBP5, SKA3, GPX8, PCLAF, PILRA, RBM3, ANGPTL3, GMFG, KL, CCDC88A, STK4, KCNK17, AZGP1, TNIP3, PHYHIP, SERPINA5, IL21R, PCK2, CD300C, GPX3, KIF2C, PLCXD3, IL15, DAGLB, LRRN2, TLR8, FAM222A, CCDC110, PRIM1, TGFBI, HPGD, JCHAIN, BNIP2, IFT70A, GPC5, PCBD1, MCM5, SLC4A1, MAP4K4, IL10RB, MN1, SLC16A7, GALNT3, PLPP4, C7, TNFSF15, TMEM61, ANKRD36C, GPR15LG, NCEH1, KCNS3, CTHRC1, MYH10, EPHX1, CD247, CENPK, AHCY, PROZ, CYP4A11, CWH43, LPAR2, COBLL1, NPR3, DHDH, NELL1, NDRG1, RSPH9, HSD3B7, TRIM9, HLX, MS4A14, CASP5, NHERF4, IFFO1, TMC8, ASAP1, SFMBT2, APELA, GNG11, CTSS, RNASEH2A, RNF212B, TMEM45A, CKMT2, STIL, ERBB4, RAPGEF3, CDCA3, GMPR, MCTP1, GASK1B, ITIH2, TCF21, TXLNB, NAP1L1, EVI2A, CD48, RBP7, LILRA6, ACMSD, PDE1A, KNTC1, GCAT, RINT1, PGM2, TAGLN2, MALL, PCDHB2, ZNF662, GCDH, GRB14, AXL, DUSP4, TGFBR3, CLCN5, SPRY1, CYP4F12, ARHGAP42, UPK1B, CXCR4, OLR1, GAL3ST4, ACOX2, CCRL2, GTSF1, RNASET2, MYOF, PROX1, CDCA7L, MSH2, SOSTDC1, GGACT, SLC22A24, OXCT1, ITK, ST8SIA4, SUCLG2, SLC16A1, VCAM1, RFC4, PAK6, BMAL2, FAM3D, LHFPL2, TPD52L1, MRAP2, CD72, GDI1, ACSM2A, MRPL34, NRTN, FABP7, TMEM268, MXRA7, PXMP2, DBF4, ATP6V1G3, TCEAL7, CTNNAL1, TNFRSF1B, P2RY13, IGLL5, SPHK2, LILRA2, OAS2, COX7B, S1PR1, RAB25, CAV1, PRG2, PRUNE2, PGF, SELENOM, CFAP95, CALCRL, DOCK8, ATP6V0E2, RSL1D1, UHRF1, ADPRH, RGS5, BKGD, TCF4, IGBP1, TUBB2A, PIK3C2G, MYO1G, SPX, FBLN2, NKIRAS1, SH3GL2, E2F8, CLIC5, TWIST1, SLC25A10, RHNO1, LNPK, SLC12A3, CCM2, MS4A6A, STAT4, CRHBP, FBXL16, EGLN3, GBP2, ATP2C2, BCL11B, IGFBP2, SEC24D, H2BC12L, FOXF1, CD52, LHX8, AJAP1, GIMAP2, CNKSR1, TNFSF9, APOLD1, PLEKHG4, CYP17A1, LRP2, TRIM59, IRX1, THRB, ETV7, RAB11FIP4, GALNT2, FEN1, PTAFR, VIL1, IFNG, ENTPD5, MARCKS, LSP1, ALS2CL, PIPOX, DEF6, MPEG1, ADGRE1, A1BG, SFRP1, GBP4, TNFRSF9, NID2, SLC22A11, C5, C3, CLDN8, COLEC11, PRDM1, PHACTR3, PKM, KIF4A, TMEM123, LGALS2, IGSF5, HOGA1, QDPR, SLC37A2, ALDH6A1, TAF1A, CYBB, CSF2RB, HLA-DPA1, AKR1B10, NUSAP1, AOAH, NKAIN4, SLC5A11, MEST, RHOJ, ANKRD2, UPP2, ATP6V1B1, CDCA7, SCARF1, CCDC91, TST, ADAMTS5, GZMH, STAT1, GPD1L, GRIK3, FYB1, PRR16, VAV1, TGFA, CD3G, MYEOV, MS4A7, TMEM140, CXCL9, IL15RA, FAM209B, MMP12, SYTL1, SUOX, INHBB, HPCAL4, SLC9A3, C2orf15, STING1, CRISP2, SLITRK5, SPAG5, NFKBIE, STEAP2, UTP4, KCNMA1, RNF180, C1QC, PIP, PFKFB2, ANXA4, ADRB2, VWCE, FAM185A, CYBC1, PCSK6, TSPAN33, MAD2L1, CNTRL, SGO2, PAIP2B, SLC60A1, BCHE, FABP1, SMKR1, NOL3, ZHX2, ADORA2B, SKIDA1, PROS1, TOX3, KCTD9, AMFR, INTU, SLC39A5, LY75, KCTD6, ADCY3
Column: peerj-07-8096-s001.xls-stage_three-genesymbol
Caption: Raw data of key differentially expressed genes in ccRCC  Click here for additional data file

Paper: PMC6883955 (part 3 of 4)
